Source: Rummagene, which extracts columns of genes from supplementary tables. Genes are given as human symbols even where the study used another organism, and not in the table's order.

Genes (15): GRB10, ABCB11, CYP19A1, GNB2, KCNIP3, CASQ1, CXCR5, KCNQ2, OSMR, UBE2I, MYO1C, PRKAA1, CSNK1A1, NFATC2, KCNIP1
Column: mmc3.xls-Tabelle1-symbol

Paper: PMC3632753
